Paper: PMC4666882
Gene lists read by software from the paper's tables and supplementary files (Rummagene). Names were converted to human gene symbols, whatever the organism studied; row order is not kept.

Column: 40064_2015_Article_1544.nxml--Clone_no
Caption: identify DEGs between the stage IV ovary and ovotestis tissues using a combination of **2**  Sequence homology and characterization of differentially expressed genesG1G2G3G4G5G6G7G8G9G10G11G12G13G14
Genes (8): WHR1, CLIC1, PRB3, GPANK1, BAG6, MSH5, PPT2, C6orf47
